Source: Rummagene, which extracts columns of genes from supplementary tables. Genes are given as human symbols even where the study used another organism, and not in the table's order.

Genes (87): ADAM28 ADGRE1 ALDH1A2 ALDOC ANXA3 AQP9 ARHGAP31 ASGR2 ASPH ASS1 CAPN2 CASP5 CBS CCL2 CD14 CD163 CD1C CD300E CD40 CD84 CES1 CLEC4D CLMN CTNNA1 CTSH CTTNBP2NL CX3CR1 DAB2 DUSP1 EBI3 ECE1 F13A1 FCGR1A FKBP5 GAS2L1 GASK1B GBP2 GK GPR183 GPR85 HAVCR2 HSD3B7 IFITM1 IFITM2 IGSF6 IL4R KIRREL2 LDLRAD3 LHFPL2 LPAR6 MCTP2 MICAL2 MMP19 MPP3 MS4A6A MTHFD1L MTSS1 MYOF NAIP NAMPT NCS1 NIBAN2 OLFML2B PLSCR1 PROS1 PTGIR PTX3 PXN RAB11FIP5 RGL1 RTN1 S100A10 SDC2 SECTM1 SERPINA1 SGMS2 SH2B2 SLC1A3 SLC8A1 SOCS3 SQLE STEAP3 STEAP4 TFEC TIPE3 TXLNB VWA5A
Column: 12864_2018_4957_MOESM10_ESM.xlsx-Upregulated_Genes-GeneShort
Caption: differences in gene expression between the two conditions. To do this, we compared the log**10**  Summary of enriched gene annotations for the set of genes upregulated in the presence of Nutridoma. This Excel file contains two sheets. The first contains a set of genes determined to be upregulated in differentiation with Nutridoma relative to differentiation with DMSO alone. This gene set was selected based on a mean log10 normalized expression value of at least − 1 across our differentiation samples, and a minimum 3-fold upregulation in each Nutridoma differentiation sample compared to its corresponding DMSO differentiation sample (for both PLB-985 and HL-60 cells). The table contains NCBI GeneIDs, Ensembl GeneIDs, gene names, and the mean log10 normalized expression values in Nutridoma and DMSO differentiation samples. Sheet 2 contains a summary of annotations enriched in for this set of upregulated genes. Annotation enrichment was calculated using the DAVID online gene annotation analysis tool [41]. (XLSX 34 kb)

Paper: PMC6090850
